Gene lists read by software from the paper's tables and supplementary files (Rummagene). Names were converted to human gene symbols, whatever the organism studied; row order is not kept.

Genes (20): PDK1, AKT2, IRS1, PIK3R1, AKT1, PIK3CA, PTEN, MAPK8IP1, KRAS, GAB2, PIK3R2, MAPKAP1, GAB1, AKT3, RICTOR, MLST8, PTPN11, MTOR, PDK2, THEM4
Column: pone.0123092.s001.docx-1-GENE
Caption: Polymerase (Applied Biosystems, London, UK) and the primer pairs listed in Table A in **S1 File**  Table 1: Primers and annealing temperature for the PCR amplification of PIK3CA (NM_006218.2), AKT1 (NM_001014432.1), AKT3 (NM_005465.4), and PIK3R2 (NM_005027.2) genes. Table 2: List of PI3K/Akt/mTOR pathway genes selected for targeted deep sequencing. Table 3: Matrix Table(DOCX)  Click here for additional data file

Paper: PMC4411002
